Gene lists read by software from the paper's tables and supplementary files (Rummagene). Names were converted to human gene symbols, whatever the organism studied; row order is not kept.

Genes (6): SIRT3 PKM PFKFB3 LDHA SLC2A1 HK2
Column: v1.xml-Table_I-Metabolic_target

Paper: PMC13734716
